Gene lists read by software from the paper's tables and supplementary files (Rummagene). Names were converted to human gene symbols, whatever the organism studied; row order is not kept.

Genes (10): HMOX1, MB, DUSP1, NCF2, FTH1, NCOA7, SLC7A11, NCF1, PTGS2, CYBB
Column: supp_M114.588913_jbc.M114.588913-1.xlsx-U1_vs_U1_PMA-Unnamed_1
Caption: Supplemental Data

Genes (57): KRT1, PRDX3, TPO, SPINK1, SELENOS, LHPP, ALOX12, TRAPPC6A, SOD1, PRDX5, GPX5, EPX, GPX2, SOD3, GCLM, PRDX4, GPX4, HPRT1, CAT, NUDT1, FHL2, BNIP3, NOX4, TTN, EPHX2, BAG2, DUOX1, MT3, HSP90AA1, AOX1, NOX5, ALB, PRDX6, AKR1C2, MSRA, TXN, GSTZ1, PTGR1, NQO1, MPV17, ATOX1, RNF7, PRDX2, PDLIM1, SFTPD, GSTP1, GSS, CYGB, SELENOP, RPLP0, MPO, DUOX2, FOXM1, GAPDH, NOS2, MBL2, LPO
Column: supp_M114.588913_jbc.M114.588913-1.xlsx-U1_vs_U1_PMA-Unnamed_7
Caption: Supplemental Data

Genes (21): SELENOS, NCOA7, NOX5, PRDX3, CYBB, HMOX1, HSPA1A, CCL5, FTH1, SLC7A11, NCF2, SQSTM1, AOX1, PTGS2, TXNRD1, SRXN1, AKR1C2, DUSP1, NCF1, GCLC, SOD2
Column: supp_M114.588913_jbc.M114.588913-1.xlsx-U9_vs_U9_PMA-Unnamed_1
Caption: Supplemental Data

Genes (6): EPX, CAT, GSTP1, RPLP0, ALOX12, PRDX4
Column: supp_M114.588913_jbc.M114.588913-1.xlsx-U9_vs_U9_PMA-Unnamed_7
Caption: Supplemental Data

Genes (6): MB, CYBB, UCP2, HMOX1, DUSP1, FHL2
Column: supp_M114.588913_jbc.M114.588913-1.xlsx-U9_PMA_vs_U1_PMA-Unnamed_1
Caption: Supplemental Data

Genes (31): GSS, BNIP3, AKR1C2, FOXM1, SELENOS, PRDX4, SRXN1, PRNP, GLA, B2M, NCOA7, EPX, NUDT1, GSR, AOX1, SOD2, PRDX3, GSTP1, HPRT1, PTGS2, ALB, PTGR1, TRAPPC6A, ALOX12, SOD1, CYGB, NOX5, PRDX2, SQSTM1, DUOX1, GCLM
Column: supp_M114.588913_jbc.M114.588913-1.xlsx-U9_PMA_vs_U1_PMA-Unnamed_8
Caption: Supplemental Data

Genes (35): GPX1, CAT, PTGS2, GAPDH, GPX3, MPV17, RNF7, LHPP, NQO1, HMOX1, GCLM, GCLC, BAG2, HSPA1A, SLC7A11, ATOX1, TXNRD1, SOD1, PRDX5, GPX2, FHL2, DUSP1, PRDX4, CYBB, MPO, CCL5, BNIP3, NUDT1, SELENOP, MSRA, PRDX3, RPLP0, TXN, FTH1, PRDX6
Column: supp_M114.588913_jbc.M114.588913-1.xlsx-U9_vs_U1-Unnamed_1
Caption: Supplemental Data

Paper: PMC4294471
